Paper: PMC13565012
Gene lists read by software from the paper's tables and supplementary files (Rummagene). Names were converted to human gene symbols, whatever the organism studied; row order is not kept.

Column: v1.xml-Table_1-Gene_Name
Genes (10): ABCA3, ABCA5, ABCB1, ABCC1, ABCG2, CTSC, CTSL, HMGB1, NAGLU, NPC2
